Paper: PMC3785125
Gene lists read by software from the paper's tables and supplementary files (Rummagene). Names were converted to human gene symbols, whatever the organism studied; row order is not kept.

Column: v1.xml-Table_3-SWISSPROTIDENTIFIER
Genes (7): PTPRA, IRS4, CBLB, DNM2, SOS2, CBL, GRB2
